Paper: PMC5494194
Source: Rummagene, which extracts columns of genes from supplementary tables. Genes are given as human symbols even where the study used another organism, and not in the table's order.

Column: ncomms11938-s5.xlsx-mCLL-uCLL_signature_regions-associated_gene_symbol
Caption: Supplementary Data 4Chromatin-accessible regions associated with IGHV mutation status. List of regions with differential chromatin accessibility between IGHV-mutated and IGHV-unmutated CLL samples, based on the machine learning analysis or alternatively based on differential peak analysis using DESeq2
Genes (568): AASS, ABCA7, ABCC1, ABCC5, ABCG1, ACTB, ADAM28, ADAM29, ADAMTS6, ADARB2, ADD3, ADGRD1, AFG1L, AGPAT3, AGPAT4, AKAP11, AKAP8L, AKT3, ALMS1, ALOX5AP, AMBRA1, ANGPT2, ANKRD17, ANKRD22, AOC1, AOPEP, AP1S3, AP2A2, AP4E1, APH1B, ARHGAP23, ARHGAP35, ARHGEF7, ARID3A, ARL3, ARMCX1, ARPP21, ARSB, ASAP3, ASIP, ATF7IP, ATP11A, ATP2B2, ATP6V1H, ATP7B, AXIN1, B3GALNT1, B4GALNT3, BACE2, BANK1, BASP1, BCAR3, BCR, BICRAL, BLK, BLM, BLVRA, BPNT1, BRSK2, BSX, BTNL3, C12orf42, C1D, C4orf51, CABIN1, CACHD1, CAMK2D, CAMKK2, CAV2, CCDC146, CCDC167, CCDC61, CCDC88C, CCNYL1, CD247, CD38, CD44, CD70, CD83, CD86, CD96, CDCA2, CDK14, CDT1, CDYL2, CEP135, CFAP221, CFAP251, CFP, CHST11, CHST12, CIMAP1B, CKMT2, CLCN4, CLDN1, CLDN16, CLDN4, CLEC16A, CLEC2B, CLEC4C, CLEC6A, CLMB, CLSTN2, CMTM6, CMTM7, CNIH1, COBLL1, COG3, COL4A1, CORO7, COXFA4L2, CPN1, CPNE2, CPNE8, CPQ, CRADD, CRB1, CREBBP, CREG1, CROT, CRTAM, CRY1, CTIF, CUL3, CUX1, CYRIB, DDR2, DDX10, DIAPH1, DIP2C, DIXDC1, DLG2, DMD, DMRT1, DNAH14, DNAJB6, DNM3, DOCK11, DOCK2, DOCK4, DOT1L, DPF3, DPY19L1, DRP2, DTNBP1, DTX1, DUS3L, DUSP22, DUSP26, DYNC2I2, DYRK1A, DYRK1B, E2F3, EBF1, EFHC1, EFNB1, EHF, EIF3E, EIPR1, ELF5, ELP3, EML2, ENOX2, EPB41L5, EPGN, EPM2A, EPPK1, ETV6, EXOC4, FAM184A, FAM216B, FARP1, FAS, FBXW7, FCRL4, FEM1C, FGD4, FGD6, FGF9, FGFBP2, FHL1, FICD, FOXP1, FRYL, FSHR, FYN, GAK, GALNT2, GALNT6, GFOD2, GH1, GLRA3, GMPR, GOLGA7, GOLIM4, GPER1, GPR148, GPR18, GPR183, GPRIN3, GRAMD4, GRK1, GRK5, GSDMB, GSK3B, GTF2H3, HBS1L, HDAC4, HECA, HECW2, HEY1, HIP1, HIPK1, HIPK2, HIVEP2, HIVEP3, HLX, HNRNPM, HPCAL1, HSD11B1L, ICA1, IFFO2, IFI44L, IFNGR2, IGF1R, IGF2R, IKZF1, ILDR1, ING1, INPP5B, INSL4, IRF4, IST1, ITGA3, ITGB7, ITK, ITPA, ITPK1, ITPR1, ITPR2, JARID2, JDP2, KBTBD8, KCNJ2, KCNK9, KCNN3, KCP, KDM2B, KDM4B, KDM8, KHDRBS3, KIF11, KIF2A, KIF9, KIRREL3, KLF12, KLF6, KLHL14, KLHL26, KLHL6, L3MBTL4, LAMP3, LCN15, LCN6, LDLRAD2, LEMD3, LHFPL2, LIF, LMO4, LPL, LPP, LRIG1, LRMDA, LRP11, LTA4H, LYNX1, MAGI3, MAMSTR, MAP2, MAP2K2, MAP3K7CL, MAPK1, MBP, MCCC2, MCM9, MCUB, MDFIC, MECOM, MED16, MEF2C, MEST, MFAP3L, MGAT3, MIDEAS, MPP7, MPPE1, MRAS, MRO, MRPS25, MRTFB, MSANTD1, MSH3, MSI2, MTG2, MTHFD1L, MTSS1, MYO1D, MYO5A, MYOM1, N4BP1, NAB1, NABP1, NAXD, NCAPH, NCK2, NCOA2, NCOA3, NDE1, NDUFAF2, NDUFAF6, NEB, NETO1, NFIB, NFKB1, NFYC, NHSL2, NIPAL2, NKAIN1, NLRP2, NR3C1, NRARP, NSG1, NTNG2, NUDT1, NUGGC, OCA2, OR1D5, OSBPL10, OSBPL2, OSBPL5, OTULIN, PACS2, PAK2, PARD3, PCDH9, PDE4B, PFKP, PGCKA1, PHEX, PHTF1, PICALM, PITPNC1, PLD1, PLEKHF2, PLEKHG6, PLXND1, PNN, POLRMT, POP1, POP4, PPFIA3, PPIB, PPP1R16B, PPP2R5E, PPP3CA, PPP3CC, PRAG1, PRDM10, PRDM8, PRKCZ, PRKX, PRLR, PRPF38B, PRSS51, PSD3, PTGR3, PTMS, PTPRK, PTPRQ, PYHIN1, QSOX2, QTRT1, RAB11A, RAB11FIP4, RAB40B, RABGAP1L, RABGEF1, RAD17, RAD51B, RALGAPA2, RAP1GDS1, RBMS3, RBPMS, REDIC1, REEP5, REPS2, RERGL, RFTN1, RGS20, RHBDD1, RHOBTB3, RIMS1, RIN3, RMI2, RNF144B, RNF40, RNF41, RPA4, RRAS2, RRBP1, RRM2B, RTL5, RUNX1, SACS, SAMD3, SAMSN1, SBK1, SCML4, SCNN1A, SDCCAG8, SEC11A, SETD7, SFMBT1, SFT2D1, SFXN1, SHLD1, SIAH1, SIDT1, SIPA1L2, SKIL, SLC10A7, SLC14A2, SLC16A9, SLC22A23, SLC23A3, SLC2A9, SLC35B4, SLC35D4, SLC37A3, SLC38A10, SLC40A1, SLC44A1, SLC7A1, SMAD1, SMAP1, SMIM10, SMIM18, SMIM20, SMO, SMYD3, SMYD4, SNAP47, SNX13, SNX24, SNX30, SNX7, SPATS2L, SPNS2, SPOPL, ST18, ST6GAL1, ST6GALNAC3, STARD13, STK17B, STK39, STK40, STRN, STXBP1, SYNE1, SYNJ2, TACC1, TANK, TBC1D14, TBC1D23, TBC1D8, TENT5A, TENT5B, TESC, TEX10, TG, TGFB2, THADA, THEMIS2, TIAM1, TIMP2, TLE1, TLN1, TLR6, TM9SF2, TMEM131, TMEM132C, TMEM163, TMEM212, TMEM217, TMEM255B, TMEM270, TMEM38B, TMEM45A, TMPRSS11B, TNKS, TNS3, TOP1MT, TOR4A, TP53I11, TP63, TPGS2, TRAP1, TRAPPC9, TRIM2, TRIM42, TRPC6, TRPM8, TRPS1, TSPAN9, TTC38, TTYH2, TWSG1, TXNL4A, UBL3, ULK2, UNC5C, UNC5D, UNK, UPF2, USHBP1, USP28, USP35, USP6NL, UST, UXS1, VAC14, VAPA, VGLL4, VRK2, WAPL, WBP4, WDFY1, WDR1, WDR20, WDR91, WNT9A, WSB2, WSCD2, XPNPEP2, XPR1, XXYLT1, ZAP70, ZBTB20, ZC3H4, ZC3HAV1, ZCCHC7, ZDHHC7, ZEB2, ZFP36L2, ZMIZ1, ZNF148, ZNF236, ZNF337, ZNF407, ZNF462, ZNF492, ZNF517, ZNF532, ZNF608, ZNF703, ZNF804A, ZSCAN31, ZSWIM6

Column: ncomms11938-s4.xlsx-mCLL-uCLL_diff_expressed_genes-ensembl_gene_identifier
Caption: Supplementary Data 3Differentially expressed genes between CLL subtypes. List of differentially expressed genes between three disease subtypes (mCLL, iCLL, uCLL), based on RNA-seq data for representative samples in each subtype
Genes (139): ABCA3, ADCY9, ADGRG5, AGPAT4, AK1, ANKEF1, APOD, ARHGAP42, ARHGEF35, ARSD, BCL7A, BMP3, CCND3, CD38, CD72, CD80, CD9, CDK6, CECR2, CELSR2, CERKL, CHST6, CNN3, COL1A2, CRIM1, CSF1, CTIF, CTTNBP2NL, CX3CR1, DAPK2, DCBLD1, DCLK2, DDX43, DISC1, DNAJB1, DNAJB4, DPF3, DPP4, DPYD, DUSP2, EGR1, EGR2, ENOSF1, EVC, EVC2, FAM174B, FAM241B, FCGR3A, FGFR1, FHL1, FNDC10, FUT7, GABARAPL1, GALNT11, GFI1, GLCE, GNAZ, GPHN, H1-2, H1-3, H1-4, H1-5, H2AC21, H3C12, H3C13, HIP1, HOMER2, IGF1R, IPCEF1, ITGA4, ITGAD, JSRP1, KCNK9, KCNQ1, KCTD3, KLF2, KLRF1, LCN10, LTK, MAGED4B, MANSC1, MGST2, MICAL2, MPP7, MSI2, MVB12B, MYF6, MYLK, NAP1L2, NECTIN1, NMRK1, NR3C2, NSUN7, NUDT12, OSBPL5, PCBP3, PHEX, PON2, PPM1L, PPP1R11, PPP1R9A, PRKCA, PSTPIP2, PTPRN2, PVR, RBM8A, SACK1H, SDC3, SEPTIN10, SESN1, SH3PXD2A, SLC16A5, SLC40A1, SOWAHC, SPART, SSBP2, ST6GALNAC3, STARD13, TANC2, TES, TMEM176B, TMEM71, TNF, TNS3, TREML4, TRIP10, TSPAN2, TTC39B, TVP23C, TXNRD3, UBXN10, ULK2, VANGL1, WNT2B, ZAP70, ZCCHC14, ZNF471, ZNF667, ZNF80

Column: ncomms11938-s4.xlsx-iCLL-mCLL_diff_expressed_genes-ensembl_gene_identifier
Genes (59): ABCA9, ADAM8, AGPAT5, AJUBA, ALDH2, ANKEF1, AOAH, ARHGAP42, ARSD, ATIC, CCDC24, CD80, CERKL, CFD, CREM, CRYM, CTIF, DAPK2, DCLK2, DGKD, EGR2, EVC, EVC2, F13A1, FBXL12, GAPT, HCK, HIF1A, HIP1, ITGA4, ITGAD, KLRF1, LMNB1, LRRC32, MAP3K7CL, MAPKAPK2, MGST2, MYO15B, NBPF1, NECTIN1, NT5E, PDE7B, PDGFB, PIGR, POLR2J2, SERPINB6, SGSM1, SLC7A5, SLC9B2, SLX9, SMIM10, TES, TESC, TNFRSF21, TNS3, TRAF4, TRIB2, UTS2, ZNF331

Column: ncomms11938-s4.xlsx-uCLL-iCLL_diff_expressed_genes-ensembl_gene_identifier
Genes (271): ABHD17B, ACVR2A, AGPAT4, AGPAT5, AICDA, AJUBA, AKAP3, AKT3, ANXA4, AP1G1, APOD, AREG, ARHGDIA, ARHGEF9, ARID5A, ARSD, ARSI, ATAD2, ATP10D, ATP1A3, ATP6V0C, AVPI1, BACH1, BAG4, BCL3, BCL7A, BNIP1, C17orf100, CA14, CASP1, CCNA1, CCR10, CD72, CD9, CDKL1, CECR2, CELSR2, CHMP4C, CLCN4, CLIP4, CLPB, CNTNAP1, COBLL1, COL1A2, COX5B, CPEB4, CREM, CRIM1, CTNNAL1, CXCR5, CYP4F22, DBF4, DCBLD1, DGLUCY, DHX32, DIPK1B, DMD, DPP4, DUSP11, DUSP23, DUSP26, DUSP4, DUSP8, EIF2AK3, EIF2S3B, ELL2, EMC10, ENC1, EPB41L2, ERAP1, ERMN, ESR2, ETF1, FAM174B, FBN1, FBXL12, FBXO27, FFAR1, FGFR1, FHL1, FILIP1L, FKBP11, FMN1, FMNL2, FNBP1L, FOSL2, FRG1, FUT5, FXYD2, GAB2, GABARAPL1, GALNT11, GAPT, GAREM1, GMEB2, GNAZ, GNG8, GPHN, GPR34, GTF2B, GYPE, H1-3, H1-4, H2AC20, H2AC21, H3C13, H3C4, H4C16, H4C3, HDX, HPDL, HSPA1B, IDI1, IGF1R, IL10RA, IL4I1, IRAG2, IRS2, JOSD1, KANK1, KCNK9, KCTD3, KIAA1958, KIF16B, KL, KLK1, KRABD2, LAMC3, LCN10, LRIG1, LRRC20, LRRC32, LTK, LZTS3, MANSC1, MAP3K7CL, MAP7, MAST4, METTL6, MGAT3, MICAL2, MMP11, MRTFB, MSMO1, MTMR6, MYLK, MYO6, NAP1L2, NGFR, NINJ1, NPTX1, NR3C2, NR4A2, NT5E, NUDT12, OPRL1, OSER1, PCBP3, PDE12, PELI1, PER1, PI4K2A, PIM3, PIP4P1, PLRG1, POLR3F, PON2, PPFIBP2, PPM1D, PPP1R11, PPP1R9A, PRDM16, PRICKLE1, PRSS1, PRXL2B, PSD3, PSEN2, PSMD12, PTMA, PTPRN2, R3HDM4, RASD2, RBM38, RBM48, RBMS3, RGPD1, RGPD2, RGS2, RIC1, RND1, RNF103, RPL10, RPL8, RPL9, RPS4X, RPS6KB1, RYBP, SAMD12, SAMHD1, SCARF2, SDC3, SELENOK, SEPTIN10, SERPINB6, SESN3, SH3BGRL2, SH3D19, SLC16A14, SLC16A7, SLC20A1, SLC25A20, SLC2A3, SLC39A9, SLC5A6, SLC7A5, SLC9B2, SMIM10, SNIP1, SNRPB, SOWAHC, SPART, SSBP2, ST6GALNAC3, STOX1, SYAP1, SYCE2, TAF13, TANC2, TCEA3, TCF3, TGIF1, THEM4, THUMPD2, TIMM17B, TLR10, TMEM218, TMEM38A, TMEM39A, TMPRSS13, TNF, TNFRSF21, TP53I11, TP53INP2, TP63, TRABD, TRIM14, TRIM6-TRIM34, TRIP10, TSPAN13, TSPYL2, TSSK3, TTC17, TTC39B, TXK, TXNRD3, UCHL1, UNC13B, UTS2, VANGL1, VGLL4, VPS26B, VSIG10L, VWA5A, WDR35, WNT2B, ZFHX3, ZFYVE9, ZNF331, ZNF367, ZNF471, ZNF667
